Paper: PMC4279947
Source: Rummagene, which extracts columns of genes from supplementary tables. Genes are given as human symbols even where the study used another organism, and not in the table's order.

Column: all0069-0817.nxml--Target
Caption: is the modulation of chemokines and cytokines to inhibit inflammatory cell migration into airways (Table**2**)  Novel targets currently under investigation for the treatment of steroid-resistant asthmaIL-4IL-5IL-9IL-13IL-17IL-23IL-33CCR3Kinase inhibitorsUpregulation of HDAC2Airway smooth muscle
Genes (6): CCR3, IL13, IL17A, IL4, IL5, IL9
